Paper: PMC7687715
Gene lists read by software from the paper's tables and supplementary files (Rummagene). Names were converted to human gene symbols, whatever the organism studied; row order is not kept.

Column: 13058_2020_1367_MOESM2_ESM.xlsx-Table_S3-Unnamed_1
Caption: Figure **1**  Additional file 2. Supplementary table
Genes (235): ABAT ABCB7 ABRAXAS2 ACADSB ACOX3 ACTR10 ADD1 AGPAT1 AHNAK AK1 AKR7A2 AKR7A3 ALDH6A1 ALDOC AP1G2 AP2B1 APPL1 ARFIP1 ARHGEF12 ARL1 ARL3 ASPN ATP2C1 BABAM2 BACC1 BAZ1A BCAT2 BDH1 BGN BMP2K BPTF BRCC3 BRD3 BSPRY C4B CACNA1A CAP2 CASK CAV1 CAVIN1 CAVIN3 CDH1 CDH13 CDIPT CHDH CLEC11A CLMN CNOT12 COG7 COL1A1 COL1A2 COL5A1 COL6A1 COL6A2 COL6A3 COL6A6 CRIP2 CRNKL1 CSE1L CTBP2 CTNNA1 CTNNB1 CTNND1 CYB5R1 CYP4X1 CYP4Z1 DAG1 DBT DCAKD DDAH1 DHRS7 DNAJB4 DOCK1 EHD2 EHD3 EIF3B ENO2 EPB41L2 EPHX2 EPM2AIP1 EPS15L1 EXOC2 FAAH FAF2 FAHD1 FAM120A FAM120C FAM162A FARP1 FBLN5 FERMT2 FLNB FLYWCH2 FUBP3 GALE GALNT1 GASK1B GBE1 GCC2 GNA11 GOLGA5 GPD2 GRIPAP1 GSTM3 GSTZ1 H1-0 H2AC21 HDGFL3 HECTD4 HIP1 HMG20B HNRNPH2 HOOK2 HP1BP3 HSDL2 HSPA12B HSPA2 HSPG2 IBA57 IQGAP2 IQSEC1 IVD JPT2 KANK2 KIAA1217 KIF13B KIF20B KRT18 KTN1 L3HYPDH LIN54 LPCAT3 LRBA LRRC1 LSM2 LZTFL1 MAGED2 MAOA MAOB MAPK9 MAPKAPK2 MAPT MBOAT7 MED12 MLPH MRE11 MYADM MYEF2 MYO1D MYO6 MYOF NAT1 NHSL3 NME3 NUBP2 NUDT16 NUDT16L1 NUMA1 NUP54 PARVA PCIF1 PCM1 PDCD4 PDCD6 PDGFRB PEF1 PEX5 PGM2 PGM5 PLK4 PLXDC2 POSTN PPL PRAF2 PTGR1 PTPN23 PTPRF PYM1 QDPR RAB13 RAD50 RARS2 RBBP6 REPS2 RHBDF1 ROCK1 S100A13 SCIN SELENBP1 SFXN2 SFXN3 SGCD SIAE SKIC2 SLC25A24 SLC44A1 SMARCC2 SNF8 SNW1 SNX9 SON SORD SPIN1 SPR SPTB SSH3 STRIP1 STUB1 TBC1D17 TBK1 TCEAL3 TGFBI TJP1 TJP3 TLN2 TMBIM6 TMC4 TMED4 TMEM164 TOR1AIP2 TP53BP1 TP53RK TPBG TRIM28 TSTD1 TUBB2A UBE3C UGDH VAMP2 VPS35L VPS39 VPS51 WDR13 WIPF2 ZC3HC1

Column: 13058_2020_1367_MOESM2_ESM.xlsx-Table_S3-Unnamed_9
Caption: Figure **1**  Additional file 2. Supplementary table
Genes (214): AAK1 AARS1 ABCF1 ABHD16A ABI3 ABRACL ACSL1 ACTA2 AKR1B1 ANKRD22 APOA1 APOA2 APOB APOBEC3C APOC1 APOC3 APRT ARHGAP45 ASNS ATL2 B2M BAZ1B BIN2 BLVRB CACYBP CALR CCDC50 CD38 CD44 CELF2 CEP41 CHRAC1 CLPX CMPK2 CMTR1 CNOT9 COMMD3 CPOX CSTB CTSB CTSC CTSS CYBC1 CYRIA DCUN1D1 DDX24 DDX39A DERL1 DNAJA2 DNAJB11 DOCK8 ECHDC1 EDC4 EEF1D EMC1 EMC2 EMC4 EPB41L3 FYB1 GALM GALNT2 GBP1 GBP5 GFPT1 GGH GIMAP1-GIMAP5 GUK1 GZMA HAT1 HAX1 HBA1 HEATR3 HEXA HLA-A HLA-C HLA-DQB1 HLA-DRB1 HLA-E HLA-F HM13 HMBS HPCAL1 HTATIP2 IFI44L IFIT2 IGLL5 IMPDH1 ISG15 ISG20 ISOC1 JCHAIN JMJD6 JPT1 KARS1 KPNA2 LAP3 LBR LCP1 LCP2 LSM8 LYZ M6PR MAT2B MCM2 MCM3 MCM5 MCM6 MCM7 ME1 MESD MIEN1 MRPL50 MVD MX1 MYDGF MYO1G MZB1 NCF1 NCF2 NT5C2 NUDCD1 NUDT19 OAS2 OASL OSBPL11 PCNA PDIA6 PDK1 PDXK PEPD PES1 PFN1 PGAM5 PLD3 PNP PNPT1 POLR2C POLR2H PPAT PPM1G PPP6C PRDX4 PRKAR1A PRPS1 PSMB9 PSME2 PSME4 PSPH PTDSS1 PTPRCAP RABAC1 RANBP1 RENBP RNF213 RPIA RRAGC RRM2 RRP1 S100A8 S100A9 SBF1 SEC11C SEC24A SEL1L SERPINC1 SERPIND1 SERPINF2 SIGLEC1 SLC3A2 SLC7A5 SMCHD1 SOD2 SPCS1 SPCS2 SPCS3 SPG21 SPN SQSTM1 SRP19 SRPRB STAT1 STK24 STK4 STX11 STX3 STX5 STXBP2 SYK TACC1 TALDO1 TAP1 TAP2 TAPBP TBC1D10C TBXAS1 TF THUMPD3 TMCO1 TOR4A TPT1 TSC22D4 TUBA4A TXNDC5 TXNRD1 UBA6 UBE2O UBQLN1 UFD1 VAMP8 WARS1 XPNPEP1 XPO5 XPOT YARS1
